Paper: PMC10858595
Gene lists read by software from the paper's tables and supplementary files (Rummagene). Names were converted to human gene symbols, whatever the organism studied; row order is not kept.

Column: 12935_2024_3255_MOESM5_ESM.xlsx-Sheet1-
Genes (269): POLR2G RBPMS UPF1 USF1 TP63 RBBP5 ZNF263 CELF4 TCF12 KLF4 TARBP2 SAFB2 EBF1 CBX3 PPIG CEBPB XRCC6 PHF8 MXI1 PAX5 HLTF SAP30 DEK GABPA HDAC2 PCBP2 PBX3 MTPAP GTF2F1 TIAL1 GTF2B RNF2 FOXM1 BCLAF1 RING1 HIRA ZBTB7A ZNF143 BRCA1 TEAD4 SPDEF BHLHE40 RUNX1T1 MYB QKI GATA4 NFE2 ETS1 ELK1 SMC1A NANOG LMNB1 LMO2 ELAVL1 IRF4 SIRT6 FOXA2 EOMES FOSL1 HNRNPA1 RBM10 EZH2 STAT3 RBMX RBM5 RFX5 NOLC1 KDM5B CREB1 HDAC1 TCF4 SLTM CUX1 ESR2 STAT1 ARNT NRF1 TCF7L2 TBL1XR1 SIN3A TARDBP GATA1 PBX1 POU5F1 SRSF1 POLR2A DDX3X XRN2 STAG1 POU2F1 ZNF384 BCL11A KDM4A HNRNPUL1 CHD1 NFKB1 WDR5 MAFF NOTCH1 USF2 CBX8 EED U2AF1 ATF2 IGF2BP2 MYC AKAP8L MBNL2 ASCL1 ZC3H7B CDK7 NFYB BACH1 LARP4 TCF3 IGF2BP3 KDM4C SMAD3 SMARCA4 AR PRPF8 RUNX1 MYOD1 TAL1 FUS RUNX3 E2F7 SPI1 SRF RBFOX2 NFIC FAM120A PPARG KLF9 GATA6 YY1 AHR ELAVL2 ELF1 KHSRP NR3C1 TFAP4 MED12 HDAC9 LSM11 REST MTA3 YTHDF1 E2F6 CHD8 PPIL4 SSB CBX5 EIF4G2 SETDB1 CPSF6 EWSR1 BCOR UCHL5 CPSF7 TBP KDM5A TAF1 SMAD2 TP53 CHD2 AGGF1 SOX2 DIS3 RAD21 PTBP1 PSIP1 RELA AGO1 MATR3 ILF3 LIN28B BCL6 MAFK FOXP1 BRD4 UBTF HDAC6 FBL BRD2 TRA2A BUD13 CDK9 KDM1B NKRF RBM15 CBFB GRHL2 IRF3 E2F1 FOS FOSL2 HNF4A HNRNPK IKZF1 FTO SPPL3 MED1 CTCF CCNT2 ARID3A SMC3 RXRG NONO JUND CREBBP EP300 ZNF622 TIA1 RCOR1 NUDT21 CENPA MOV10 HIF1A HNRNPU SRSF7 EIF3D WDR33 ESR1 SUZ12 AGO3 ERG U2AF2 GATA3 RBM6 GATA2 ATF3 FOXH1 STAT5A MYH11 TAF15 AGO2 PGR GRWD1 MAZ TRIM28 BCL3 CSTF2T FLI1 SMAD1 CSTF2 AGO4 WRNIP1 CHD7 MAX SUMO2 KAT2B E2F4 KLF5 FOXA1 RXRA CEBPA OTX2 JUN ETV1 CELF2 CDX2 POU2F2 IRF1 NR2F2 NCBP2 SP1 CTBP2 TFAP2C

Column: 12935_2024_3255_MOESM6_ESM.xlsx-Sheet_1_-_string_kmeans_cluster-Unnamed_4
Genes (273): STAG1 SPDEF RUNX1T1 RXRA AGO1 CTBP2 MYC EZH2 IRF1 HIRA BCLAF1 RNF2 BRCA1 CEBPA CBX8 AGO3 SMAD2 MOV10 HNRNPA1 SAP30 HDAC6 NFE2 TP63 U2AF1 MED1 E2F6 NKRF HDAC1 GATA1 ILF3 SRSF1 TCF4 USF1 RBPMS EED TRA2A IKZF1 SUZ12 CBX5 SMARCA4 E2F4 CCNT2 U2AF2 RELA AKAP8L ARNT RAD21 SUMO2 ESR1 MAZ RBFOX2 ATF2 HDAC2 PBX3 QKI PSIP1 PAX5 POU5F1 IRF4 MXI1 ELF1 MYOD1 MAX FOSL2 SMAD1 TIA1 HNRNPUL1 CDK7 BCL11A CREBBP AHR PPIG CBFB HNRNPK CPSF6 SLTM E2F7 DDX3X KDM4A CHD8 CSTF2 SMC1A PCBP2 NONO ATF3 ESR2 KLF4 FOXA2 YTHDF1 SMAD3 GTF2F1 EIF3D TFAP4 HNF4A MYB BCL3 SPI1 MAFK LMO2 CSTF2T ETV1 NCBP2 USF2 TARDBP EBF1 PHF8 HLTF UCHL5 RBM5 AGGF1 PRPF8 DIS3 BRD2 FOXP1 KLF9 CHD7 ELAVL1 CHD1 ZNF384 BRD4 KDM5A MBNL2 TCF12 HNRNPC SRF STAT1 CPSF7 LIN28B EOMES KHSRP CREB1 TAF15 TBP POLR2A POLR2G KLF5 RUNX1 AGO2 TCF7L2 NFIC TP53 UBTF GRHL2 RUNX3 YY1 ELAVL2 SSB FOXM1 ASCL1 WRNIP1 CDK9 TFAP2C IGF2BP2 NOTCH1 BCOR MTPAP MYH11 RCOR1 KDM5B CENPA MTA3 NFKB1 AGO4 SIN3A GATA3 ZNF622 AR POU2F1 MATR3 SOX2 NOLC1 WDR5 FBL TAF1 PPIL4 CUX1 FLI1 CELF2 HNRNPM BACH1 STAT3 TAL1 TIAL1 FOXA1 IGFBP7 WDR33 POU2F2 GABPA TRIM28 NANOG FAM120A IGF2BP3 CEBPB HNRNPL BUD13 ZNF143 RBM15 RING1 NFYB EP300 NUDT21 RBBP5 TCF3 CBX3 OTX2 BCL6 HNRNPU SETDB1 BHLHE40 GATA2 CHD2 ERG EIF4G2 CTCF SRSF7 CDX2 RBM6 NR3C1 EWSR1 KAT2B ARID3A FOS PTBP1 UPF1 IRF3 PPARG ZNF263 FTO ZC3H7B JUND SP1 SMC3 GRWD1 KDM4C E2F1 ELK1 PBX1 ZBTB7A REST KDM1B ETS1 NR2F2 TEAD4 MAFF GATA4 TARBP2 RBM10 SPPL3 MED12 GTF2B HIF1A STAT5A JUN RXRG LMNB1 SAFB2 RFX5 XRCC6 FOSL1 TBL1XR1 NRF1 XRN2 CELF4 HNRNPA2B1 PGR FOXH1 RBMX GATA6 SIRT6 DEK HDAC9 FUS LARP4
